Gene lists read by software from the paper's tables and supplementary files (Rummagene). Names were converted to human gene symbols, whatever the organism studied; row order is not kept.

Genes (9): IL1B, IL9, IL3, IL7, IL5, IL2, IL6, IL10, IL4
Column: 103947.nxml-Table_1-Interleukins; 103947.nxml-Table_2-Interleukins

Paper: PMC11947956
